Paper: PMC12613766
Source: Rummagene, which extracts columns of genes from supplementary tables. Genes are given as human symbols even where the study used another organism, and not in the table's order.

Column: 12909_2025_Article_8139.nxml-Table_1-SP_Rater
Genes (5): SP5 SP2 SP3 SP4 SP1
